Paper: PMC8919777
Gene lists read by software from the paper's tables and supplementary files (Rummagene). Names were converted to human gene symbols, whatever the organism studied; row order is not kept.

Column: fphar-12-775745.nxml--Gene_symbol
Caption: 200 edges. The network centralization was 0.303 and the average number of neighbors was 3.77**4**  The top 15 genes screened out by the degree and betweennessCOX2COX1ADRB2TNFNFKB3IL6CASP3CDKN1AJUNTP53CHRM3F2ACHEMMP1HSP90AA1
Genes (41): PRKCD EIF6 LTA4H KDR GSTP1 F2 CD40LG BAX NOS2 COL3A1 ACTB MCL1 AHSA1 CCNA2 CDK4 CHRM3 NF1 COL1A1 DRD1 PIK3CG ECE1 MDM2 MMP1 LYZ CASP9 CYP3A4 CALM1 RXRA PCNA NPPA PTGS1 PLAU MET ACHE CDKN1A ITGB3 ADRB2 CDK2 SOD1 EDNRA TIMP1

Column: fphar-12-775745.nxml--Targets
Genes (15): ADRB2 RELA F2 TNF HSP90AA1 TP53 MT-CO2 NOS2 CHRM3 IL6 MT-CO1 CDKN1A RXRA JUN CASP3

Column: fphar-12-775745.nxml--Targets_1
Genes (15): MT-CO1 IL6 ACHE TP53 MT-CO2 JUN HSP90AA1 TNF MMP1 CASP3 CDKN1A CHRM3 F2 RELA ADRB2
